Paper: PMC5661397
Source: Rummagene, which extracts columns of genes from supplementary tables. Genes are given as human symbols even where the study used another organism, and not in the table's order.

Column: ol-14-05-5906.nxml--Primer
Caption: Shanghai GenePharma Co., Ltd., Shanghai, China; polymerase chain reaction (PCR) primers, as presented in **Table I**  Polymerase chain reaction primersβ-actinTKTG6PDHTALSORDHK1PRPS1TKTL1-1TKTL1-2TKTL1-3TKTL2
Genes (6): TKTL2 SORD HK1 H6PD TKT PRPS1
